Gene lists read by software from the paper's tables and supplementary files (Rummagene). Names were converted to human gene symbols, whatever the organism studied; row order is not kept.

Genes (9): NFASC MRC1 HMOX1 IL10 VEGFA GAPDH DLG4 GAP43 CD86
Column: mmc1.docx-0-Genes

Paper: PMC12649008
